Paper: PMC8515049
Gene lists read by software from the paper's tables and supplementary files (Rummagene). Names were converted to human gene symbols, whatever the organism studied; row order is not kept.

Column: Table_1.XLSX-Table_S13-Unnamed_2
Caption: region differed significantly across brain regions (Chi-squared test, P < 0.01), as summarized in **Supplementary Table S1**  Click here for additional data file
Genes (18): AP2S1, CETN2, COX17, DPM2, EIF3B, GNL2, HAGH, IGLL1, MYL6, ODC1, PIM1, PIP4K2A, POLR3C, SOD1, SRSF5, SSBP1, TNFSF15, VHL
